Paper: PMC5896562 (part 27 of 67)
Gene lists read by software from the paper's tables and supplementary files (Rummagene). Names were converted to human gene symbols, whatever the organism studied; row order is not kept.

Column: NIHMS882515-supplement-Supp_Table_4.xlsx-GSEA_Genesets_Analyzed-MCAT
Caption: to annotate differentially enriched biological pathways (Fig. 2b, c, Extended Data Fig. 4, and **Supplementary Table 4a–f**)
Genes (1284): ABAT, ABCB6, ABI1, ACAA2, ACADVL, ACAN, ACAP2, ACO1, ACSL4, ACTB, ACTL6A, ADAM10, ADAM11, ADAM19, ADAM23, ADAMTS1, ADCY9, ADGRL1, ADISSP, ADK, ADORA2A, ADRA1A, AEN, AHCY, AIFM2, AKAP12, AKT1, AKT1S1, AKT2, ALAD, ALDH2, ALDH3A2, ALDH3B1, ALDH7A1, ALOX15, AMACR, AMFR, AMMECR1, ANAPC5, ANGEL1, ANGEL2, ANGPT1, ANK3, ANKRA2, ANKRD17, ANKRD7, ANP32E, ANXA1, ANXA11, AP1B1, AP1G2, AP4M1, AP4S1, AP5Z1, APCDD1, APLP2, APOC1, APOC2, APOD, ARAP2, ARF1, ARF4, ARF6, ARHGAP11A, ARHGAP26, ARHGAP27, ARHGAP35, ARHGEF11, ARHGEF26, ARHGEF3, ARID3A, ARID4B, ARID5B, ARL4A, ARMC7, ARMCX2, ARSD, ARVCF, ASF1B, ATAD2, ATF4, ATG5, ATM, ATOX1, ATP1B1, ATP2B1, ATP5MC2, ATP5PB, ATP5PF, ATP5PO, ATP6V0A1, ATP6V0D1, ATP6V1B2, ATP6V1C1, ATP7A, ATR, ATRN, AURKA, AUTS2, AVL9, AZGP1, AZIN1, B4GALT1, B4GALT3, B4GALT4, B4GALT7, BACC1, BAG1, BAG4, BAIAP2, BAIAP2L1, BAP1, BARD1, BBLN, BBS1, BCAT1, BCL2, BCL2L1, BEST1, BICD2, BIRC2, BIRC5, BMAL2, BMI1, BMPR2, BNIP3, BNIP3L, BRCA1, BRF2, BRPF1, BSG, BTG1, BTG2, BUB1, BUB3, C11orf24, C17orf67, C1QL1, C21orf91, C4orf33, C5, C5orf24, CALM1, CALML4, CAMKK2, CAMTA1, CAPN2, CAPN3, CAST, CAVIN1, CBR4, CC2D1A, CCDC102B, CCDC106, CCDC39, CCDC91, CCL18, CCNA2, CCNB1, CCNB1IP1, CCND1, CCND3, CCNG1, CCNK, CCS, CCT4, CD55, CD81, CDC14A, CDC14B, CDC20, CDC23, CDC25C, CDC42, CDC42BPA, CDC42BPB, CDC42EP2, CDC45, CDC6, CDCA3, CDCA4, CDCA5, CDH1, CDH13, CDH3, CDK1, CDK2, CDKL5, CDKN1B, CDKN1C, CDS2, CDV3, CEBPD, CENPU, CEP41, CEP85, CHAF1A, CHAF1B, CHCHD3, CHEK2, CHKA, CHMP1A, CHMP3, CHMP4B, CHPF, CHST6, CHUK, CIAO1, CILK1, CIRBP, CITED2, CKB, CKS2, CLCN2, CLDN14, CLIC4, CLIP4, CLN3, CLN6, CLN8, CLPX, CMAS, CNP, CNTRL, COCH, COG7, COL12A1, COL4A5, COL6A1, COPA, COPE, COPS5, CORO1B, CORO1C, COX7A2, COX7C, CPE, CPEB1, CPEB3, CPNE1, CPOX, CPSF3, CRADD, CRAMP1, CREBZF, CRIM1, CRISPLD1, CRK, CRKL, CRNKL1, CROT, CRYL1, CSGALNACT2, CSNK1A1, CSNK1G3, CSTF2, CTC1, CTCF, CTNNBL1, CTSO, CUTC, CXADR, CXCL16, CXCR4, CYFIP1, CYP1B1, CYP51A1, CYTH1, DAB2, DAZAP1, DCAF12, DCT, DDA1, DDIT3, DDIT4, DDR1, DDR2, DDX10, DDX3X, DENND2A, DENND2B, DENND2D, DEPDC1B, DGLUCY, DHCR24, DHCR7, DHFR, DHRS4, DIDO1, DIPK2A, DLAT, DLGAP5, DLL3, DLX1, DMD, DNAJB4, DNAJC12, DNM1, DNMT3A, DOCK10, DOCK4, DOLPP1, DPH6, DPM3, DPY19L1, DRC4, DSG2, DTL, DYRK1B, DYRK3, DYSF, E2F1, ECD, ECI2, ECM1, EEF1A1, EEF1D, EEF1E1, EFEMP2, EFNA3, EFNB2, EGR2, EHBP1, EHD3, EIF2AK3, EIF2B4, EIF3A, EIF4A1, EIF4A2, EIF4A3, EIF4E, EIF4G1, EIF4G3, EIF4H, ELF1, ELMO1, ELOVL2, EMP2, ENC1, ENG, ENO3, ENPP3, ENPP5, ENTPD7, EPHX2, EPRS1, EPS15, ERAP1, ERBB3, ERGIC1, ESPL1, ETS1, EXOC6, EXOSC4, EXOSC8, EXTL3, EZH2, FAAH, FABP5, FADD, FADS2, FAH, FAM162A, FANCI, FAP, FAR1, FASN, FAT1, FBLIM1, FBXL14, FDXR, FEM1B, FEN1, FERMT1, FERMT2, FGD3, FGD4, FGF13, FGF2, FGFR1OP2, FGL2, FHL2, FLNB, FN3K, FNDC3B, FOXN3, FOXO1, FREM2, FST, FSTL1, FTH1, FUBP3, FURIN, FUT8, G3BP1, GADD45A, GAL, GALNT2, GALNT6, GAMT, GAN, GATM, GBE1, GCH1, GCHFR, GEMIN2, GEMIN8, GFPT1, GFPT2, GGA2, GGH, GGPS1, GHITM, GLI3, GLMN, GMFG, GMNN, GNAI1, GNAL, GNAQ, GNAZ, GNB2, GNB3, GNG11, GNG12, GNG7, GNS, GOLGA2, GOLGA3, GOLM1, GOSR2, GPC3, GPD1L, GPI, GPLD1, GPNMB, GPR162, GPR21, GPRASP3, GPS2, GRB10, GRB2, GRIA4, GRIK2, GRTP1, GSDME, GSR, GSTZ1, GTF2H4, GULP1, GYPC, GYS1, H1-0, H2AC4, H2BC15, H4C13, H4C3, H4C5, H6PD, HACD1, HACL2, HAND2, HBEGF, HBS1L, HCLS1, HDAC4, HEATR3, HEBP2, HECA, HELLS, HERC3, HERC5, HERPUD1, HEXA, HIF1A, HIP1R, HK1, HMBS, HMGB2, HMMR, HMOX1, HNRNPA1, HNRNPH1, HNRNPL, HOXD1, HPS4, HS6ST2, HSBP1, HSD17B1, HSD17B10, HSP90B1, HSPA1A, HSPA1L, HSPA5, HSPA8, HSPA9, HSPB3, HSPBP1, HSPE1, HSPH1, HYCC1, ID3, ID4, IDE, IFI16, IFIT1, IFITM1, IGFBP4, IL10RB, IL12A, IL13RA1, IL16, IL18BP, IL1RAP, IL27RA, IL6ST, ILF3, INCENP, ING4, INPPL1, INSIG1, INTS12, IPO13, IPO5, IPO7, IQSEC2, IRF7, IRS2, IRX3, ITGA4, ITGA5, ITGA7, ITM2C, ITPR2, JAG1, JARID2, JUNB, KAZALD1, KCNC4, KCNH2, KCNJ14, KCNJ3, KCNK1, KCNMB3, KCNQ5, KCTD3, KDM3A, KDM4B, KDM4C, KIF11, KIF13B, KIF15, KIF2A, KIF2C, KIF4A, KLF12, KLF13, KLF4, KLHL11, KLHL13, KLRC3, KMT2E, KNTC1, KPNA2, KPNB1, KPTN, LAMA1, LAMB1, LAPTM4A, LAPTM5, LDHA, LDLRAP1, LIMA1, LIMD1, LIMK1, LIPA, LIPG, LITAF, LMNA, LOX, LOXL2, LPP, LPXN, LRP5, LSM6, LTB4R2, LY6E, LYSMD2, M6PR, MACC1, MACROH2A1, MAF, MAGI1, MAGOH, MALT1, MANF, MAP1LC3A, MAP2K1, MAP2K5, MAP2K7, MAP3K11, MAP3K12, MAP3K2, MAP4, MAPK1, MAPK14, MAPK8IP1, MAPK9, MAPKAPK2, MAPKAPK3, MAPRE2, MARCKS, MATN2, MBD4, MBNL1, MBTPS1, MCL1, MCM6, MCU, MED11, MED13L, MED21, MED6, MEF2C, MELK, MEN1, MESD, MEST, METRNL, MFN2, MGAT2, MGLL, MIA2, MICA, MICB, MINK1, MINPP1, MITF, MKNK2, MLH1, MLLT10, MMP11, MMP16, MNAT1, MOCS1, MOCS2, MPZ, MRPL12, MRPL19, MRPL55, MRPS10, MSH2, MSH3, MSX1, MT1A, MT1F, MT1X, MT3, MTCH2, MTERF3, MTG2, MTHFD2, MTOR, MVK, MXD1, MYC, MYD88, MYEF2, MYH9, MZT2B, NAA16, NABP1, NAE1, NAP1L1, NAP1L4, NAT10, NAV2, NBN, NCAM1, NCAPH, NCK1, NCOA3, NCOR1, NDC80, NDEL1, NDRG1, NDRG3, NDST1, NDUFA1, NDUFA13, NDUFAB1, NDUFB10, NDUFB4, NDUFS3, NDUFS5, NECTIN3, NFATC2IP, NFATC3, NFE2L1, NFE2L3, NFIA, NFKB2, NINJ2, NIPSNAP2, NISCH, NOC3L, NOC4L, NOL10, NOLC1, NOP58, NPL, NPR3, NQO1, NR1H3, NR2C2, NR2F2, NR4A1, NR6A1, NRP1, NRXN1, NSD1, NSD3, NT5M, NTPCR, NUBP1, NUCB2, NUDT15, NUDT4, NUP153, NUP205, NUP37, NUP54, ODC1, OGFRL1, OGG1, OLFML2A, OLIG1, OR51B2, ORC1, ORMDL1, OSBP, OSMR, OTUD4, P2RX7, P4HA1, P4HA2, PAK2, PAK5, PALM, PARP1, PARP2, PARVB, PAXIP1, PBK, PCBP2, PCCB, PCDH7, PCDHGC5, PCED1A, PCK2, PCLAF, PCNA, PCNX4, PCOLCE, PCSK6, PCYT1A, PDCD1LG2, PDCD4, PDGFD, PDGFRA, PDIA5, PDK4, PDLIM4, PDP1, PDPK1, PELI1, PER1, PEX1, PEX2, PEX5, PFKFB2, PFKP, PFN1, PGK1, PGRMC1, PGS1, PHB1, PHB2, PHKB, PHKG2, PHLDA1, PHLPP2, PI4KB, PIAS2, PIF1, PIGO, PIK3CB, PIK3CD, PIK3R1, PIK3R2, PIK3R3, PIM2, PINK1, PITRM1, PKD2, PLA2G4A, PLA2G6, PLCB3, PLEC, PLEKHG3, PLEKHM3, PLP2, PLPBP, PLPP3, PLTP, PMAIP1, PMEPA1, PML, PMVK, PNISR, PNP, PNRC1, POLA1, POLD2, POLG, POLG2, POLQ, POLR2A, POLR2F, POLR2J, POLR2L, POM121, POSTN, PPA1, PPARD, PPFIA3, PPFIA4, PPFIBP1, PPIC, PPM1A, PPM1G, PPP1R11, PPP1R13B, PPP1R15A, PPP1R16B, PPP2CA, PPP2R2A, PPP3CA, PPP3CC, PPP5C, PRC1, PRDX5, PRDX6, PRELID1, PRELID3B, PRKAB1, PRKACB, PRKAR1A, PRKAR1B, PRKAR2B, PRKCA, PRKCE, PRKCI, PRKD3, PRMT1, PRMT5, PRPF6, PRRC1, PRUNE2, PSEN2, PSMA3, PSMA7, PSMB1, PSMB10, PSMB2, PSMB6, PSMB9, PSMC3, PSMD1, PSMD11, PSMD12, PSMD2, PSMD5, PSMD6, PSMD9, PTAR1, PTDSS1, PTK7, PTN, PTPRG, PTTG1IP, PUM1, PUS10, QNG1, RAB11A, RAB22A, RAB4A, RAB6A, RAB7A, RABGAP1L, RAD23A, RAD50, RAD51, RAD51AP1, RAD51C, RALA, RALBP1, RAMAC, RAMP1, RAN, RANGAP1, RAP1A, RARRES1, RASA1, RASAL1, RASAL2, RASGEF1B, RASSF7, RB1, RB1CC1, RBBP6, RBBP7, RBBP8, RBL1, RBPMS, RBX1, RCC2, RDH11, RDX, REEP5, RELA, RETREG1, REV3L, RFC3, RFNG, RGS16, RHEBL1, RHOBTB3, RHOC, RIPK2, RMI1, RNASEK, RNASET2, RNF126, RNF139, RNF146, RNF157, RNF181, RNF19A, RNF213, RNGTT, RNH1, RPA1, RPA3, RPL13, RPL18A, RPL22, RPL26, RPL27A, RPL34, RPL41, RPL6, RPL8, RPLP0, RPP40, RPRD2, RPS14, RPS27, RPS27A, RPS3A, RPS4X, RPS5, RPS6KA4, RPSA, RPTOR, RRAGD, RRAS2, RRBP1, RRM2, RRS1, RTCA, RTN4, RUNX2, RYBP, S100A11, S100A13, S100B, S1PR2, SACK1D, SARAF, SATB1, SAXO6, SCAF11, SCARA3, SCARB1, SCCPDH, SCIN, SCN4B, SDHC, SDHD, SEC14L1, SEC61A1, SELENBP1, SELENOP, SEMA3B, SEMA3D, SEMA4D, SEMA7A, SENP2, SERPINF1, SET, SETD2, SETX, SF3A2, SF3B1, SGCB, SGK3, SH3GL3, SH3YL1, SHC1, SHC3, SHOX2, SIAH1, SIAH2, SIK2, SIPA1L3, SKAP2, SLC12A2, SLC13A3, SLC16A1, SLC16A6, SLC17A5, SLC1A4, SLC1A5, SLC20A1, SLC23A2, SLC25A1, SLC25A15, SLC25A21, SLC29A3, SLC2A1, SLC31A1, SLC35B2, SLC35E3, SLC38A10, SLC39A8, SLC3A2, SLC40A1, SLC41A1, SLC41A2, SLC5A3, SLC6A8, SLC7A1, SLC7A2, SLPI, SMAD3, SMARCA2, SMARCA5, SMARCC1, SMARCD1, SMARCE1, SMG5, SMIM29, SMTN, SMURF1, SMURF2, SMYD5, SNAI1, SNAP23, SNAP29, SNRPD3, SNX9, SOCS2, SOD1, SOD2, SORBS2, SORD, SOS1, SPACA9, SPAG9, SPARC, SPCS1, SPINT1, SPOP, SPOUT1, SPTBN1, SPTBN2, SPTLC1, SQSTM1, SRD5A1, SREBF1, SRM, SRPK2, SRPRA, SRR, SRSF7, SSB, SSBP1, SSH3, SSNA1, SSX2IP, ST3GAL1, STAT1, STAT3, STK38, STK39, STOML1, STRADA, STRN, STS, STX16, STX18, SUMO1, SUPT4H1, SWAP70, TADA2A, TAF4, TAF7, TAGLN, TANK, TAOK1, TAP1, TARDBP, TAS2R31, TBC1D4, TBCB, TBPL1, TCEA1, TCF19, TCF7L1, TCF7L2, TCN2, TCP1, TENT4A, TESK1, TFAM, TFCP2, TFDP1, TFPI2, TFR2, TFRC, TGFBR1, TGFBR3, TGIF2, THBS2, THEM4, THYN1, TIMM13, TK1, TLK1, TLR2, TM2D2, TM7SF3, TMA7, TMCO4, TMEM106C, TMEM11, TMEM126A, TMEM14A, TMEM158, TMEM184B, TMEM26, TMEM45A, TMEM79, TMOD3, TMPO, TNFAIP1, TNFAIP3, TNFAIP6, TNFRSF11A, TNFRSF14, TNFRSF25, TNFSF13, TNKS2, TNNI3, TNPO1, TNPO2, TNS1, TOM1L1, TOMM20, TOP2A, TPM1, TPM2, TPP1, TPR, TPST2, TPX2, TRAPPC14, TRIAP1, TRIB1, TRIB3, TRIM21, TRIM33, TRIO, TRNT1, TRPS1, TSC1, TSC22D3, TSG101, TSN, TTK, TUBA1A, TUBA4A, TUBB, TUBB2B, TUBB4B, TUBB6, TXN, TXNIP, TYK2, UAP1, UBA3, UBB, UBE2L6, UBE2QL1, UBE2R2, UBE4B, UBL4A, UBL5, UBXN2B, UCKL1, UCP3, UFD1, UGGT1, UMPS, UPF3A, UQCR11, UQCRC1, UQCRH, UQCRHL, URB1, UROD, USP12, USP13, USP14, USP39, VAMP5, VARS1, VASP, VCAN, VHL, WAC, WFS1, WIPF1, WTAP, WWP2, XPO1, XRCC6, YBX1, YIF1B, YKT6, YME1L1, YOD1, YPEL5, YWHAB, YWHAG, YWHAZ, ZBTB17, ZBTB34, ZCCHC8, ZDHHC17, ZDHHC6, ZEB1, ZFYVE16, ZMAT3, ZMYND8, ZNF100, ZNF148, ZNF230, ZNF318, ZNF345, ZNF346, ZNF419, ZNF43, ZNF532, ZNF544, ZNF703, ZNF804A, ZNF93, ZNRD2, ZSCAN12, ZWILCH, ZWINT, ZYX

Column: NIHMS882515-supplement-Supp_Table_4.xlsx-GSEA_Genesets_Analyzed-SLC9A5
Caption: to annotate differentially enriched biological pathways (Fig. 2b, c, Extended Data Fig. 4, and **Supplementary Table 4a–f**)
Genes (1244): ABCA2, ABCC4, ABCF2, ABHD8, ABI1, ABR, ACACB, ACADM, ACAP2, ACER2, ACKR3, ACLY, ACSL1, ACSL3, ACTG1, ACVR1, ADAM10, ADAM12, ADAM17, ADAM19, ADAM23, ADAMTSL1, ADD3, AFG3L2, AGO2, AGPS, AHNAK, AHRR, AIMP2, AK1, AKAP12, AKTIP, ALCAM, ALDH18A1, ALDH2, ALDH9A1, ALG1, ALG13, AMACR, AMPH, ANAPC10, ANG, ANKRD12, ANP32E, ANXA1, ANXA2, AP3B1, APAF1, APC, APEH, APLP2, APOD, APRT, ARHGAP10, ARHGAP20, ARHGAP5, ARHGEF12, ARHGEF2, ARHGEF37, ARHGEF40, ARL4A, ARLN, ARMC9, ARMH3, ARPC2, ARPC4, ASAH1, ASAP2, ASH2L, ASNS, ATG4D, ATIC, ATP11B, ATP2A3, ATP5F1A, ATP5F1E, ATP5IF1, ATP5PO, ATP6AP1, ATP6V1A, ATP6V1C1, ATP6V1E1, ATP8B1, ATR, ATRN, ATXN1, AUH, AURKA, B3GALNT1, B3GNT9, B4GALNT4, B4GALT2, B4GALT5, BACE1, BAD, BARD1, BAX, BBIP1, BCAR1, BCL11A, BEST1, BET1, BICD1, BIRC2, BIRC5, BLM, BMAL1, BMP2, BMP2K, BMPR1B, BMPR2, BNIP3, BNIP3L, BRAF, BRD7, BRI3BP, BRPF3, BRWD1, BSCL2, BTD, BUB3, BZW2, CA12, CA13, CA2, CAD, CALD1, CALM2, CALR, CAP1, CAPN3, CAPNS2, CASP3, CASP7, CASP8, CAV2, CBLB, CBR3, CBY1, CCNB2, CCND3, CCNE2, CCNI, CCP110, CCT8, CD2BP2, CD59, CDC14B, CDC20, CDC23, CDC27, CDC40, CDC42BPB, CDC42BPG, CDC6, CDC7, CDCA8, CDH1, CDH13, CDH2, CDH8, CDK1, CDK2, CDKN2C, CDKN3, CDT1, CEBPB, CEBPD, CELSR2, CEMIP2, CENATAC, CENPE, CENPF, CENPK, CENPM, CEP164, CEP41, CEP76, CES2, CFAP96, CFL1, CHAC1, CHAF1A, CHD4, CHLSN, CHMP5, CHST11, CHST15, CHUK, CIRSR, CIT, CITED2, CKB, CKLF, CKS1B, CLDN14, CLIC4, CLN5, CLN6, CLOCK, CLPTM1L, CMBL, CNDP2, CNTRL, COA8, COBL, COG6, COL15A1, COL9A2, COLGALT2, COPB2, COPS5, COPS8, COPS9, COX10, COX15, COX16, COX17, COX6A1, COX7A2, COX7A2L, COX7B, COXFA4L2, CPEB1, CPEB3, CPT1A, CPT1C, CRABP2, CREB1, CREB5, CREBBP, CREBL2, CREG1, CRELD1, CRIM1, CROT, CSAD, CSNK1G2, CSNK2A2, CSPG5, CSPP1, CSRP1, CST3, CSTB, CTDSPL, CTNNAL1, CTNNB1, CTPS1, CTSB, CTSL, CUL1, CX3CL1, CXADR, CXCR4, CXorf38, CYFIP1, CYP27A1, DARS1, DAXX, DCAF16, DCK, DCT, DCXR, DDHD2, DDIT4, DDR2, DDX18, DDX19B, DDX20, DDX21, DDX28, DEDD, DEGS1, DENND5A, DERL2, DESI2, DET1, DGKI, DHCR24, DHFR, DHPS, DHRS2, DICER1, DNAJC8, DNM2, DOLPP1, DPH3, DPM1, DTNA, DTWD1, DUSP14, DUT, DYNC2H1, DYNC2I2, DYNLL1, DYRK3, DZIP3, E2F2, E2F4, E2F7, EAPP, EBP, ECI1, EDEM1, EDIL3, EEF1D, EEF1E1, EEF2, EFNA1, EFNB1, EFS, EHD1, EIF2B5, EIF3G, EIF3I, EIF3J, EIF4A2, EIF4E, EIF4H, EIF5, EIF6, ELK4, ELMOD2, EML3, EML5, ENG, ENO1, ENO2, ENPP1, ENPP2, EP400, EPB41L4A, EPHX1, EPS8, ERAP1, ERCC4, ERGIC2, ERP44, ESRP1, ESYT2, ETV5, EXOG, EXT1, EZH2, F3, FAF1, FAM111A, FAM149B1, FAM162A, FAM168B, FAM229B, FANCL, FASN, FCHSD2, FECH, FEM1C, FGFR1, FGFR2, FHL1, FHL2, FHOD1, FJX1, FKBP14, FKBP4, FKBP5, FLCN, FLNA, FLRT3, FMR1, FNDC3B, FOLH1, FOXC1, FOXO3, FOXO4, FPGS, FRZB, FSTL5, FUBP3, FUCA1, FUT8, FXN, FYN, FYTTD1, FZD1, FZD2, FZD5, GAA, GAB2, GABRA2, GADD45B, GALK1, GALNT12, GALNT3, GALNT5, GANAB, GAS1, GAS7, GBF1, GCA, GCH1, GCLC, GCLM, GINS3, GIT1, GLE1, GLO1, GLRX, GM2A, GMPS, GNAO1, GNAS, GNB1, GNB3, GNE, GNG2, GNRH1, GOSR1, GPNMB, GPR37, GPRC5B, GPX3, GRAMD1A, GRB2, GRIK2, GRIK3, GRK4, GSDMB, GSN, GSPT1, GSTP1, GTF2F1, GTF2H2, GUF1, GUSB, GXYLT1, GYPC, H2AC20, H2AX, H2BC17, H2BC3, H4C13, H4C2, HAPLN1, HAUS7, HBEGF, HDAC5, HDAC6, HDAC9, HDDC2, HERPUD1, HES1, HES4, HEXB, HEY1, HHAT, HIF1A, HLCS, HMBOX1, HMG20B, HMGB2, HMGCR, HMGN2, HMGXB4, HMMR, HNRNPA1, HNRNPK, HNRNPU, HOXA11, HPCAL1, HPRT1, HRAS, HSBP1, HSD17B7, HSD3B7, HSDL2, HSP90AA1, HSPA12A, HSPA1A, HSPA4, HSPA5, HSPB1, HTT, HUWE1, HYCC2, ICA1L, ID1, ID2, ID3, IDI1, IFI16, IFI30, IFIT1, IFIT2, IFNAR2, IFNGR1, IFT43, IGF1R, IGSF3, IK, IKBKG, IL12A, IL12RB2, IL20RB, IL7R, ILF3, INIP, INPP5B, INSR, INTS10, IP6K1, IP6K2, IPO7, IPO8, IQGAP1, IRAK1, IRX5, ISG15, ITGA6, ITGAE, ITGAV, ITGB1BP1, ITGB1BP2, ITGB8, ITGBL1, ITPKB, ITPR1, ITPR2, ITPR3, JADE1, JAG1, JAG2, JTB, JUN, KALRN, KAT2B, KAZALD1, KCNAB2, KCNJ8, KCNK5, KCNMB4, KCNS3, KCTD12, KDM1A, KDM5C, KDM6B, KIF15, KLF13, KLF4, KLF6, KLHDC2, KMO, KMT2A, KMT2C, KPNA1, KRT18, LAMA1, LANCL1, LANCL2, LAP3, LATS1, LCA5, LCP1, LDLRAP1, LEF1, LGMN, LIMCH1, LIPG, LLGL2, LMAN1, LMCD1, LMNB1, LPGAT1, LPXN, LRPAP1, LRTOMT, LSM4, LST1, LTBR, LUM, LY6E, MACF1, MAD2L1, MAFF, MAGEA11, MAGOH, MAN2A2, MAP2K3, MAP3K11, MAP3K2, MAP3K20, MAPK1, MAPK10, MAPK13, MAPK8IP3, MAPRE1, MAPT, MARCKS, MARCKSL1, MASTL, MATCAP2, MBD1, MBIP, MBTPS1, MCM2, MDH1, MDK, MECOM, MECP2, MED10, MED20, MED8, METTL21A, MFAP1, MGP, MICAL1, MICOS10, MINAR1, MIPEP, MIS12, MKKS, MKNK1, MLST8, MMP15, MMP17, MORC3, MOSPD3, MPI, MRPL19, MRPL58, MSH2, MSH5, MSH6, MSMO1, MSRB1, MSRB3, MT1A, MT1F, MT2A, MTHFD2, MTRES1, MTRF1L, MTX2, MX1, MXD1, MXD4, MXRA7, MXRA8, MYBL2, MYC, MYCL, MYH9, MYLK, MYO16, MZT1, NAA15, NAA30, NABP1, NACC2, NAMPT, NANOS1, NANS, NAP1L1, NAP1L4, NATD1, NBEA, NBL1, NCK2, NCOR2, NDRG1, NDST2, NDUFA1, NDUFA3, NDUFA5, NDUFS4, NDUFS6, NDUFS7, NECTIN1, NEGR1, NELL2, NET1, NF1, NFATC2, NFATC3, NFIC, NFKB1, NFKB2, NFKBIL1, NFX1, NFYB, NHERF1, NID2, NISCH, NLGN1, NLGN4X, NNT, NOD1, NOD2, NOP2, NOSIP, NOTCH2, NOTCH4, NPM1, NR2C1, NR2F2, NR3C2, NR4A3, NRAS, NRG4, NRIP1, NRP1, NRP2, NT5C, NT5C2, NT5E, NUCKS1, NUDT1, NUP153, NUP43, NUP62CL, NUP98, NUSAP1, NUTF2, OAZ3, ODC1, OPLAH, ORC6, OSBP, OSR2, OTUD7B, OXCT2, P2RY1, P4HA1, P4HA2, P4HB, PAG1, PAIP1, PAK2, PAK3, PAQR4, PARD6A, PARK7, PAWR, PAX8, PCBP1, PCBP2, PCGF5, PCLAF, PCLO, PCOLCE2, PDE3B, PDE4B, PDIA2, PDIA4, PDK1, PDLIM1, PDLIM5, PDPN, PDXK, PELI1, PEX12, PEX6, PEX7, PFDN2, PFDN6, PFN2, PGAM1, PGAP1, PGF, PHB2, PHC3, PHF8, PHIP, PI4KA, PIAS3, PIERCE1, PIF1, PIGN, PIGQ, PIK3CA, PIK3CD, PIK3R2, PIK3R3, PIM1, PIM2, PIM3, PIMREG, PKD2, PKMYT1, PKP4, PLA2G3, PLAUR, PLCD1, PLCL1, PLEKHG1, PLEKHG5, PLIN2, PLIN5, PLK2, PLP2, PLPP3, PMAIP1, PML, PMP22, PNKP, PNN, PNRC1, POFUT1, POLD1, POLD2, POLE, POLR1B, POLR1G, POLR2A, POLR2G, POLR2J3, POLR2K, POLR3K, PON2, PPARGC1A, PPIB, PPIP5K2, PPM1B, PPM1K, PPP1CB, PPP1R12A, PPP1R16B, PPP1R3C, PPP2CA, PPP2CB, PPP2R2A, PPP2R3C, PPP2R5D, PRDX3, PRDX4, PRICKLE1, PRKAB2, PRKCA, PRKDC, PRKRA, PRMT1, PRMT2IP, PRNP, PRPF18, PRR11, PRR16, PRR5, PRSS23, PRXL2A, PSAP, PSMB1, PSMB7, PSMC4, PSMD10, PSMD11, PSMD12, PSMD13, PSMD14, PSMD2, PSMD3, PSMD7, PTBP1, PTCH1, PTDSS2, PTGDS, PTGES3, PTMA, PTPRCAP, PTTG1IP, PUS7L, PXK, PYGL, QSER1, QTRT2, RAB11A, RAB14, RAB22A, RAB26, RAB29, RAB3A, RABGEF1, RABGGTB, RAD17, RAD51, RAD51B, RAD54L, RAF1, RALGPS1, RAMP1, RANBP1, RASSF1, RBFOX1, RBKS, RBL1, RBM25, RBM3, RBM38, RBMS3, RBP1, RBPJ, RBPMS, RCC2, RCN1, RECQL4, REEP1, REEP5, REV1, RFC4, RFC5, RHEB, RHOG, RIT1, RLF, RMND5B, RND2, RND3, RNF146, RNF167, RPL18, RPL18A, RPL23, RPL23A, RPL27, RPL27A, RPL28, RPL36A, RPL9, RPLP1, RPLP2, RPS14, RPS15, RPS2, RPS27A, RPS5, RPS6, RPS6KA1, RPS6KA5, RRAS, RRAS2, RRBP1, RRM1, RRP9, RRS1, RSF1, RSU1, RTKN2, RTN4IP1, RUVBL2, RXRA, RYK, S100A16, S100B, SAMD4A, SAMHD1, SAP30, SAR1B, SATB1, SATB2, SBNO2, SCHIP1, SCO2, SCYL2, SDC1, SEC22B, SEC63, SELENOP, SEMA6D, SENP2, SERINC1, SERP1, SERTAD1, SESN1, SESN3, SET, SETDB1, SF3B1, SFXN3, SGCD, SGK1, SGMS1, SGSM2, SGTB, SH2B3, SH2D5, SH3BGRL3, SHARPIN, SHB, SHC2, SHLD2, SHROOM1, SIGMAR1, SIK2, SIK3, SIVA1, SKA2, SKIL, SLC16A1, SLC19A2, SLC22A4, SLC25A32, SLC26A4, SLC27A2, SLC29A1, SLC30A5, SLC35D1, SLC38A2, SLC3A2, SLC41A2, SLC66A3, SLC6A8, SLC6A9, SLC7A2, SLC7A5, SLCO4A1, SLPI, SLTM, SMAD3, SMAD4, SMARCC1, SMARCC2, SMARCD3, SMC1A, SMG6, SMG7, SMIM11, SMIM15, SMPD4, SMPDL3A, SMURF1, SMURF2, SNAI1, SNAP25, SNAP29, SNRK, SNRNP25, SNRPA1, SNRPE, SNTB1, SNX13, SNX18, SNX9, SOAT1, SOD1, SOS1, SOX13, SOX21, SPHK1, SPINDOC, SPON1, SPOUT1, SPR, SPRY2, SPRY4, SQLE, SQSTM1, SRC, SRI, SRP9, SRPK1, SRPRA, SRPRB, SRRM1, SRSF12, SSBP1, SSBP2, ST3GAL4, ST6GAL1, ST6GALNAC2, STAG2, STAT2, STAT3, STBD1, STK17B, STMN1, STRADA, STX18, STX1A, STX2, STX6, SUGT1, SUOX, TAF1, TAF10, TAF1B, TAF1L, TAF4B, TAGLN2, TAMM41, TBC1D17, TBC1D9, TCEAL8, TCF4, TEAD3, TEAD4, TENT5A, TERF2IP, TFB1M, TFR2, TGFA, TGFB2, TGIF1, TGIF2, THBS1, THRAP3, TICRR, TIMM17B, TIMM23, TIMP2, TJP2, TK1, TKT, TLCD1, TLE1, TM4SF1, TMED10, TMED7, TMEM109, TMEM131, TMEM143, TMEM59, TMEM63B, TMEM87B, TMEM97, TMX3, TNC, TNFAIP6, TNFAIP8, TNFRSF10B, TNFRSF1A, TNFRSF25, TNIP2, TNK1, TNPO1, TOB1, TOB2, TOMM20, TOMM22, TOP1MT, TOP2A, TOP2B, TOP3A, TOR1AIP1, TP53, TP53I3, TP53INP2, TP73, TPD52L2, TPM4, TPRA1, TRA2B, TRAF2, TRAF6, TREX1, TRIB3, TRIM22, TRIM23, TRIM32, TRMU, TRPS1, TRRAP, TSC22D1, TSKU, TSPAN13, TSPAN8, TSPAN9, TSPYL1, TSR1, TTLL7, TUG1, U2AF1, UAP1, UBA1, UBA7, UBE2D1, UBE2E1, UBE2I, UBE2O, UBE2Q1, ULK2, UQCR11, UQCRFS1, UQCRH, USE1, USP34, USP42, UTP11, UTP18, UTP4, VAMP3, VAMP8, VASH1, VASH2, VASP, VBP1, VCAN, VCF1, VDR, VEGFA, VLDLR, VPS25, VRK1, VWA1, VWF, WARS1, WASF1, WASF3, WDR45B, WDR53, WDR62, WSB2, XBP1, XIAP, XRCC5, YBX1, YKT6, YTHDF3, YWHAH, ZBTB1, ZBTB18, ZBTB38, ZBTB43, ZCRB1, ZFP2, ZFP36, ZFYVE1, ZMAT3, ZMYND11, ZMYND8, ZNF148, ZNF157, ZNF185, ZNF385B, ZNF426, ZNF503, ZNF513, ZNF540, ZNF568, ZNF583, ZNF587, ZNF606, ZNF638, ZNF766, ZNF875, ZSWIM6, ZYX

Column: NIHMS882515-supplement-Supp_Table_4.xlsx-GSEA_Genesets_Analyzed-PCCB
Caption: to annotate differentially enriched biological pathways (Fig. 2b, c, Extended Data Fig. 4, and **Supplementary Table 4a–f**)
Genes (1233): ABAT, ABCB10, ABCB6, ABCF2, ABL1, ABR, ACADS, ACSL1, ACSL3, ACSL4, ACTL6A, ACTN4, ADAM15, ADCY6, ADCY7, ADD2, ADH5, ADIPOR2, ADK, ADORA2B, ADRA2B, AEBP1, AHNAK2, AIFM1, AIG1, AIMP1, AIP, AKAP8L, AKR1A1, AKT1, AKT1S1, ALDH3A2, ALDH3B1, ALDH4A1, ALG13, ALOX15, ALX1, AMD1, AMOT, ANG, ANGPTL2, ANGPTL4, ANKH, ANKRD9, ANP32E, ANTXR2, ANXA1, AP1S2, AP3S2, APBB2, APC, APLP1, APOBEC3G, APOL6, APP, AQP6, ARAP1, ARHGAP27, ARHGAP35, ARHGDIB, ARHGEF1, ARHGEF18, ARHGEF2, ARHGEF40, ARID4A, ARL4D, ARL8B, ARRB1, ASF1B, ASNS, ASRGL1, ASS1, ATF2, ATF3, ATF7IP, ATG4C, ATP1A1, ATP2A3, ATP2C1, ATP5MF, ATP6AP2, ATP7B, ATR, ATXN1, ATXN10, ATXN2, ATXN7L3B, AUP1, AURKA, B3GALT4, B4GALT1, B4GALT2, B4GALT6, BAG1, BARD1, BCAR1, BCAT2, BCS1L, BEST1, BET1L, BEX4, BIRC3, BMP2, BMP6, BMPR1B, BNIP2, BNIP3, BNIP3L, BORA, BORCS8, BRCA1, BRCA2, BST1, BTBD3, BTG1, BTRC, BYSL, C18orf54, C1QBP, C1orf50, C3orf52, C5, C5orf22, C9orf78, CAB39L, CALM3, CAMKK2, CAND1, CAPG, CAPN2, CARHSP1, CASP3, CASP6, CAST, CBL, CBX6, CCDC6, CCM2, CCNA2, CCND1, CCNE2, CCNG2, CCNH, CCNI, CCSER2, CD47, CD74, CD82, CDC16, CDC23, CDC25B, CDC25C, CDC27, CDC42, CDC42BPA, CDC42EP3, CDC50A, CDC6, CDH12, CDH13, CDH2, CDK1, CDK14, CDK2, CDK2AP1, CDK4, CDK5R1, CDKN1A, CEBPZ, CELF1, CENATAC, CENPC, CENPH, CENPM, CENPQ, CENPU, CEP41, CEP55, CFLAR, CGGBP1, CHAD, CHCHD1, CHEK1, CHM, CHMP1A, CHPT1, CHTF18, CISD1, CKMT2, CLDN11, CLDN7, CLIC1, CLN3, CLN6, CLN8, CMTM3, CNIH2, CNN2, CNOT9, CNPY4, COA1, COL18A1, COL24A1, COL2A1, COL3A1, COL5A2, COL6A1, COPS5, COX10, COX4I1, COX5A, COX5B, COX7B, CPAP, CPEB4, CPOX, CPS1, CPSF2, CREB3L2, CREM, CRYAB, CS, CSDE1, CSRNP1, CSTPP1, CTDSP2, CTNNA1, CTSH, CTTN, CUL1, CUL9, CWF19L2, CYBB, CYC1, CYCS, CYP1B1, CYP51A1, CYTL1, DAAM2, DAG1, DAP3, DAXX, DBI, DCAF8, DCK, DDOST, DDR2, DDX39A, DDX46, DECR1, DEDD, DEGS1, DENND2B, DENND2D, DENND5A, DEPDC1, DERL1, DGLUCY, DHCR24, DHRS11, DHRS4, DHRS7, DHX16, DIAPH1, DIAPH3, DIS3L, DKC1, DLG1, DMAC2, DMAP1, DMWD, DMXL2, DNAJA1, DNAJB1, DNAJB4, DNAJC10, DNAJC9, DNASE1L1, DNM1, DOK1, DPAGT1, DPCD, DPM1, DPM2, DPP3, DPP8, DPY19L1, DPYSL3, DRC4, DST, DTL, DUSP16, DUSP18, DUSP2, DVL3, DYNC2I1, E2F3, EBAG9, ECE1, ECH1, ECPAS, EDEM1, EEA1, EEF1A1, EEF2, EFNA1, EFNB3, EGFL7, EGR1, EGR2, EHD1, EHMT2, EIF2B1, EIF2S1, EIF4A3, EIF4B, EIF4E, EIF5A2, ELAVL4, ELL, ELL2, ELMO1, ELMO2, ELP1, EMC8, EML1, ENAH, ENO3, ENSA, EPB41L2, EPHB4, EPHX1, EPOR, ERCC1, ERF, ETFA, EXOSC2, EXPH5, FABP5, FADS1, FAHD2A, FAM13A, FAM149A, FAM199X, FANCG, FBLIM1, FBLL1, FBXL15, FBXL4, FBXO45, FCGR2A, FCGRT, FDPS, FERMT1, FEZ1, FEZ2, FGF7, FGFR1OP2, FHL1, FHL2, FKBP1A, FKBP1B, FKBP2, FLOT2, FLRT3, FMR1, FN1, FOS, FOSB, FOXC1, FPGS, FST, FSTL1, FTSJ1, FUBP1, FURIN, FUT8, FYN, FZD1, FZD2, FZD3, GAB1, GABARAP, GABRA3, GABRQ, GADD45A, GAL, GAL3ST1, GALK1, GALNT13, GALNT4, GAR1, GAS2L3, GCH1, GCLM, GDI2, GEMIN6, GFOD1, GK, GLG1, GLI3, GLMN, GMFB, GNAI2, GNAQ, GNB4, GNG11, GNG4, GNPTG, GOLGA2, GOLT1B, GPAA1, GPM6B, GPNMB, GRIPAP1, GSK3B, GSS, GSTK1, GSTO1, GSTZ1, GTF2H1, GTSE1, GXYLT2, H1-0, H2AC6, H2AX, H2AZ2, H2BC12, H2BC21, H4C3, H6PD, HABP4, HACD1, HADH, HAS2, HAT1, HAUS5, HAX1, HBS1L, HCCS, HCFC1, HDAC1, HERC5, HERC6, HERPUD1, HEY1, HIBADH, HIGD1A, HIP1, HIPK1, HIVEP1, HIVEP3, HK1, HK2, HMG20B, HMGB2, HMGCL, HMGCS1, HMMR, HMOX1, HNRNPL, HOXD11, HPCAL1, HPRT1, HPS5, HROB, HS3ST3B1, HSP90AB1, HSP90B1, HSPA4L, HSPA8, HSPB3, HTRA1, HYAL2, ICA1, ID2, IDE, IDI1, IDS, IFIH1, IFIT1, IFNAR2, IFT20, IFT70A, IGFBP5, IGIP, IKBIP, IKBKB, IL12RB2, IL17RB, IL20RA, IL4R, IL6ST, INAVA, INCENP, INF2, INPP4B, IPO8, IRAK2, IRAK4, IRF2, IRF4, IRF7, IRF9, ISCU, ISG20, ISOC2, IST1, ISYNA1, ITGA2, ITGA4, ITGB5, ITGB8, ITM2B, IVD, JAG2, JAK1, JARID2, JMJD6, JPT1, JUN, KANK1, KANK2, KCNAB3, KCNH2, KCNIP1, KCNJ10, KCNK1, KCNMB4, KCTD2, KCTD3, KEAP1, KIAA0232, KIF18A, KIF20A, KIF23, KIF4A, KIFC1, KLF5, KLHL42, KMT5B, KNL1, KPNA2, KTN1, L3MBTL1, LAGE3, LAMA4, LAMP1, LAMP2, LAPTM5, LARP1, LATS1, LATS2, LAYN, LDHA, LDLR, LDLRAD3, LDLRAP1, LGALS3, LGALS3BP, LIG1, LIG3, LINS1, LMCD1, LMNB1, LMO4, LPAR4, LPIN1, LPL, LRATD2, LRBA, LRRC4, LRRC8A, LRRFIP1, LSM1, LTBP1, LY96, LYN, M6PR, MAD2L1, MAFK, MAGEA3, MAGEA6, MAGED1, MAK16, MALT1, MAN1B1, MAP2K3, MAP2K4, MAP2K7, MAP3K11, MAP4K2, MAP4K4, MAPK1, MAPK14, MAPK3, MAPK6, MAPK7, MAPK8, MAPK8IP1, MAPKAPK2, MAPRE1, MAPRE3, MAST2, MATN2, MBD4, MCFD2, MCL1, MCM10, MCM2, MCM4, MCM6, MCTP1, MDFIC, MDH2, MED19, MED22, MED30, MED7, MEF2D, MEGF9, MELTF, MFGE8, MFN1, MFN2, MGAT2, MICALL2, MID1, MIF, MITF, MKNK2, MLLT6, MMP14, MMP2, MMUT, MND1, MORF4L2, MORN1, MPHOSPH9, MPP7, MPRIP, MPZL2, MRFAP1L1, MRPL34, MRPL49, MRPL52, MRTFB, MSANTD2, MSN, MT1X, MTERF4, MTMR2, MVD, MX1, MXD4, MYBL1, MYC, MYH10, MYH9, MYL6, MYO10, MYO9B, MZF1, NAA10, NAB2, NABP1, NACC2, NAE1, NAMPT, NAP1L1, NAP1L3, NARF, NAT1, NAV1, NCBP1, NCEH1, NCOA3, NDC1, NDC80, NDRG2, NDUFA5, NDUFAF2, NDUFAF8, NDUFB8, NDUFS6, NDUFS7, NDUFS8, NDUFV1, NDUFV2, NECAB3, NEGR1, NEK8, NFIB, NFIC, NFKBIL1, NFRKB, NFS1, NFU1, NFX1, NGLY1, NHEJ1, NHERF2, NID2, NLGN1, NMB, NME1, NME2, NMT1, NOAZFP, NOCT, NOD2, NOLC1, NONO, NOSIP, NPC2, NPDC1, NPHP1, NPM1, NRP2, NSD2, NSD3, NT5C, NUDT15, NUP107, NUP160, NUP43, NYNRIN, OBSCN, ODC1, OIP5, ONECUT2, OPCML, OSMR, OSR1, OTUD1, OTUD7B, P2RY1, P4HB, P4HTM, PABPC1, PAFAH1B3, PAFAH2, PAK1, PAK2, PAK5, PALLD, PALMD, PAQR3, PAWR, PBX1, PCF11, PCGF2, PCLAF, PCNA, PCYOX1, PDE4DIP, PDE6B, PDE8A, PDGFC, PDGFRA, PDIA4, PDIA5, PDIA6, PDLIM1, PDPK1, PELI2, PEX11B, PEX14, PEX16, PEX19, PFKM, PGK1, PHLPP1, PI4KA, PI4KB, PICK1, PIEZO1, PIGP, PIK3C2A, PIK3CA, PIK3CB, PIK3CD, PIK3IP1, PIK3R1, PIM1, PIM2, PIN1, PIP5K1A, PKIA, PLA2G4A, PLAGL2, PLCB1, PLCB4, PLK4, PLOD1, PLPP1, PLSCR1, PLXNC1, PML, PMM1, PNP, PNPLA8, POGLUT2, POLA1, POLD1, POLD2, POLI, POLR1A, POLR1C, POLR2B, POLR2D, POLR2H, POLR2L, POLR3K, POMZP3, PON2, POSTN, PPARA, PPFIBP2, PPIA, PPM1E, PPM1H, PPM1J, PPM1M, PPP1R11, PPP1R3C, PPP2CA, PPP2CB, PPP2R1A, PPP2R2A, PPP2R2B, PRDM4, PRDX1, PREP, PRKAB1, PRKAR2B, PRKCZ, PROCR, PRPF6, PRPS1, PSAP, PSMB2, PSMB8, PSMC4, PSMC5, PSMD11, PSMD13, PSMD3, PSMD4, PSMD8, PSME1, PSMF1, PSPH, PTN, PTPMT1, PTPN13, PTPRCAP, PTPRO, PVR, PWP2, PWWP2B, PXDN, PXK, PYGO2, QDPR, QPRT, RAB15, RAB22A, RAB26, RAB2A, RAB3A, RAB3B, RABGGTA, RABIF, RAC3, RACGAP1, RAD21, RAD23B, RAD51AP1, RAD51B, RAF1, RAMP1, RAP1GAP2, RAP1GDS1, RAP2A, RASAL2, RBBP8, RBM17, RBM39, RBM8A, RBMS3, RBPJ, RBPMS, RBSN, RCAN1, RCN3, REEP1, REEP6, RELB, RERG, REXO2, RFX5, RGS16, RHOB, RHOBTB3, RIOK1, RIPK1, RIPK2, RNF125, RNF213, RNF220, RNF31, RNF43, RNF7, RNH1, RNPEP, RPA2, RPE, RPL13, RPL13A, RPL24, RPL26, RPL29, RPL35, RPL9, RPLP2, RPRD2, RPS11, RPS12, RPS15A, RPS19BP1, RPS2, RPS6, RPS6KA4, RPS6KB1, RPS6KB2, RPS7, RPS9, RPSA, RRAS, RTN4, RTN4R, S100A11, S100A4, S100B, SAC3D1, SAMHD1, SAP18, SARAF, SARS2, SAT1, SC5D, SCAMP3, SCARA3, SCD, SCG5, SCYL2, SDC2, SEC16B, SEC23IP, SEC24B, SEC61A2, SEC63, SECISBP2L, SEL1L, SELENOW, SEPHS1, SERPINA5, SERPINI1, SET, SF3A1, SF3A3, SFI1, SFPQ, SFRP2, SGMS1, SH3PXD2B, SHC1, SHCBP1, SHISA5, SHMT2, SHROOM2, SIAH1, SIDT2, SIX1, SKIC2, SLC12A2, SLC12A9, SLC22A17, SLC23A2, SLC25A15, SLC25A28, SLC25A4, SLC25A51, SLC26A6, SLC29A1, SLC2A3, SLC35A2, SLC35C1, SLC38A1, SLC39A3, SLC41A2, SLC49A4, SLC5A3, SLC5A9, SLC67A1, SLC6A8, SLC71A2, SLC9D1, SLPI, SMARCC1, SMARCC2, SMC4, SMG5, SMIM14, SMOX, SMURF1, SMURF2, SNRPB, SNRPF, SNX15, SNX24, SOCS2, SOCS3, SOD1, SOD2, SORBS1, SORD, SOX4, SOX7, SPAG4, SPAG5, SPAG9, SPHK1, SPINDOC, SPON1, SPTLC2, SQOR, SRGAP2, SRPK2, SRPX, SRRM1, SRSF2, SRSF3, SRSF7, SSNA1, SSR3, ST13, STAG2, STAT1, STAT3, STAT5B, STC2, STEAP3, STK10, STK11, STRBP, STRN3, STUM, STX16, STXBP3, SUB1, SUPT4H1, SUPT7L, SYCE2, SYNJ2, SYNPO, SYVN1, SZRD1, TAF4, TAF5, TAF6L, TALDO1, TAMM41, TAOK3, TAPBP, TARDBP, TBC1D17, TBC1D8, TBCCD1, TBL1XR1, TCEAL9, TCN1, TCP1, TEAD2, TENM2, TENT5A, TEX264, TFDP1, TFDP2, TFRC, TGFB2, TGFBR2, TGIF2, THAP12, THBS2, THBS3, THEMIS2, THOC2, TICAM1, TIGAR, TIMM17A, TINF2, TIPARP, TKT, TLE4, TLR2, TM9SF3, TMCC1, TMEM109, TMEM128, TMEM141, TMEM231, TMEM45A, TMEM87A, TMOD2, TMPO, TMSB4X, TNFAIP3, TNFAIP6, TNFAIP8, TNFSF10, TNFSF9, TNIP1, TNPO1, TOMM22, TOP1, TOP2A, TOR3A, TPD52, TPD52L1, TPP1, TPPP, TPST1, TPX2, TRA2A, TRAF5, TRAF6, TRIAP1, TRIB2, TRIB3, TRIM21, TRIM28, TRIM36, TRIO, TRIP11, TRMT61A, TSC2, TSC22D2, TSPAN6, TTC9C, TTLL4, TUB, TUBA1A, TUBG2, TXNIP, TXNL4A, TYRP1, TYW5, UAP1, UBA52, UBA7, UBE2B, UBE2C, UBE2NL, UBXN2B, UCK2, UFL1, UGP2, UHMK1, UHRF1, UMPS, UPP1, UQCRC2, UQCRH, USF1, USP18, USP32, USP34, USP46, USP6NL, UST, UXS1, VAMP2, VAMP5, VCL, VDAC2, VEGFA, VTA1, WARS1, WASL, WDFY3, WDR31, WEE1, WIPI1, WIPI2, WRNIP1, WSB2, XBP1, XPOT, XRCC5, YES1, YIF1A, YKT6, YPEL3, YWHAE, YWHAQ, ZFP28, ZFP36, ZFP36L1, ZHX1, ZKSCAN1, ZNF146, ZNF148, ZNF155, ZNF219, ZNF239, ZNF320, ZNF345, ZNF350, ZNF367, ZNF436, ZNF529, ZNF536, ZNF551, ZNF749, ZNF787, ZNF827, ZNF84, ZNF92, ZSWIM7, ZW10, ZWINT
